Paper: PMC5634336
Source: Rummagene, which extracts columns of genes from supplementary tables. Genes are given as human symbols even where the study used another organism, and not in the table's order.

Column: v1.xml-Table_1-JAK_STAT
Genes (9): TYK2, STAT3, STAT4, JAK2, JAK1, STAT2, STAT6, JAK3, STAT1
